Paper: PMC6910214
Gene lists read by software from the paper's tables and supplementary files (Rummagene). Names were converted to human gene symbols, whatever the organism studied; row order is not kept.

Column: ijo-56-01-0232.nxml--Gene_name
Caption: (23). The primers were synthesized by the Beijing Genomics Institute and are listed in **Table I**  Primer sequences used in reverse transcription-polymerase chain reaction analysisYAP1mTORCDC4RCHY1MDM2SKP2UBE3ASMURF1TEAD1GAPDH
Genes (9): FBXW7, GAPDH, MDM2, RCHY1, SKP2, SMURF1, TEAD1, UBE3A, YAP1
